Paper: PMC4202170
Gene lists read by software from the paper's tables and supplementary files (Rummagene). Names were converted to human gene symbols, whatever the organism studied; row order is not kept.

Column: oncotarget-05-7917-s001.pdf-0-GAPDH
Caption: shown via examining ERα protein expression as well as its target genes' expression levels (**Supplemental Fig. 1**)
Genes (6): ERBB2 INPP4B RB1 PIM1 TP53 KIT
